Paper: PMC4913906 (part 1 of 2)
Gene lists read by software from the paper's tables and supplementary files (Rummagene). Names were converted to human gene symbols, whatever the organism studied; row order is not kept.

Column: pone.0157776.s001.xlsx-b_CpG-SNP_mQTLs-CpG_Site_Relation_To_UCSC_Refgene_Name
Caption: **S1 Table**  Identified cis-mQTLs.Sheet a: Identified cis-mQTL SNP-CpG pairs, including chromosomal location and relation to CpG islands and gene regions. Sheet b: SNP-CpG pairs where SNP is located in either C or G of the CpG site, so called CpG-SNPs. Sheet c: Additional annotation data for SNPs present in sheet a, based on HumanOmniExpress-12v1_J_Gene_Annotation_build37 (Illumina). Sheet d: Additional annotation data for CpGs present in sheet a, based on Infinium HumanMethylation 450 BeadChip [25] and probe cross-reactivity info as reported by Chen et al [88].(XLSX)  Click here for additional data file
Genes (189): TNXB, SSMEM1, MYOM2, NRN1, PLPP4, HHLA1, GRIK4, ATXN7L1, RFTN1, RP1L1, KIF13B, MTHFD1L, TAFA5, DENND3, PDHA2, URAD, SLC38A7, OR10R2, PLVAP, NOTCH4, SCGN, SEC16A, CLYBL, ABCA4, SERPINB9, TNS1, FCRLA, MMP27, SFTA2, AIG1, ADAMTS17, IL17RA, PLCB3, TRIM31, A2ML1, SCML4, ZC3H3, DIPK1C, SSTR4, UPF1, WRAP73, PFKP, OR2V2, WDR88, HTT, ZNF319, TMCO2, DAB1, TRIM27, C6orf89, THSD4, DNAH17, UVSSA, KRT82, TRIO, LCE2D, C1QTNF12, CD80, TTLL13, LCE3A, MKLN1, BTNL2, LRRC43, PAPLN, FHOD3, RCAN2, SLC11A1, PDK1, EXD3, CIMIP5, RAB36, PPIF, NPHS2, PCNX1, SORCS2, PSORS1C1, B3GNT7, EP400, NPL, ELL2, LHFPL6, CPAMD8, CCDC7, PRM1, ABLIM3, OR2H1, SERGEF, SLC6A3, OR8A1, SLN, SAPCD1, LRRTM4, RBFOX3, CHSY1, CPO, OPRD1, ABI3BP, HK2, OR52B4, CCDC86, ARHGAP22, ATF3, KRT38, NID2, ACOT6, HLA-C, WDR27, FSTL1, CAMTA1, CPLX4, DOCK1, ZNF879, NDUFA10, TFAP2E, TRABD, TBXT, SNX29, CDK2AP1, THG1L, SYNPR, MAML3, OR5T2, SLC6A18, ZCCHC24, HLA-DOA, GRK5, TMEM165, LAMTOR4, HCN3, MUC21, FBXL18, TGFBR3, THSD7A, WWTR1, WDR36, SYNE3, TMEM132B, TIAM2, COL4A1, VIPR2, GIMAP4, IFRD1, TEFM, IL17F, NAT8, FAM114A2, ITGB2, NME6, DCC, TEX29, WWC2, PDIA2, COL20A1, GRAMD1B, PNLIPRP2, CYP7B1, CLMP, PADI2, ZFP57, ATP8A2, TRIM26, PPP1R2C, PLA1A, ARHGEF10, DEFB114, EFNB3, PRICKLE2, STT3A, LCE1C, MYO10, HHLA2, OR12D3, TALDO1, PCSK9, TMTC1, MACC1, HSPG2, RAB40B, SNRNP40, HLA-E, CARS2, C4orf50, HLA-DQB2, CLSTN2, ACTN3, DYRK4, ADAMTS12, ZG16B, TRIM15

Column: pone.0157776.s006.xlsx-a_eQTL_cis-mQTL-SNPs-Gene_Assignment; pone.0157776.s006.xlsx-c_Annotation_mRNA_probes-Gene_Symbol
Caption: Table 3, Fig 5 and **S6 Table**  Identified significant cis-mQTL SNPs that also show associations with gene expression.Sheet a: Identified cis SNP-mRNA transcript pairs, including statistical results of associations and gene assignment for mRNA transcripts. Only pairs with p-value < 0.05 after multiple testing corrections are included. Sheet b: Additional annotation data for SNPs present in sheet a, based on HumanOmniExpress-12v1_J_Gene_Annotation_build37 (Illumina). Sheet c: Additional annotation data for probesets present in sheet a. Annotations are based on NetAffx transcript cluster data for HuGene-1_0-st array (Affymetrix).(XLSX)  Click here for additional data file
Genes (70): SOHLH2, SNX10, SULT1C2, ZNF223, GSTT1, BCKDHA, DRAM2, ULK4, TAS2R46, KLRG1, PIWIL2, CHRNE, NEMP2, RNH1, S100A13, ADAM32, RPL27A, CCDC32, LCA5L, TAS2R14, STX2, NBPF3, PEX6, AS3MT, POLR1A, CHRNA5, PCDHB9, BBS2, MEGF9, NMRAL1, NAAA, RABGGTB, LDHC, LRRC37A3, XRRA1, TAS2R43, GSTM3, GIMAP5, ZFP57, FAM228A, CNTN6, PDE11A, MZT2A, GPX7, G6PC2, GBP3, MDGA1, KCTD21, TNFRSF17, PCDHB8, BTN3A2, HLA-DRB5, CBLN3, THOC3, PILRB, PCDHB16, HLA-DQA1, SLC5A11, NT5C3B, GRK4, CPSF1, RNF5, ZNF589, RPS23, GLIPR1L2, ADPRM, CLHC1, TMBIM1, THNSL2, NUDT7

Column: pone.0157776.s013.xlsx-Trans_mQTLs_with_Olsson_et_al-CpG_Site_Relation_To_UCSC_Refgene_Name
Caption: (**S13 Table**)  Significant trans-mQTL SNP-CpG pairs that are also reported to show significant associations in Olsson et al. [20].(XLSX)  Click here for additional data file
Genes (87): WDR82, CCDC14, OR4C46, ZNF573, MUCL3, PIP4K2A, EPHA7, OR4A47, FBXW10B, H4C4, LARP1B, ANKRD11, CDK19, ADGRB1, SSR3, PCNP, CRBN, DCUN1D1, ZNF98, NID2, OR4A15, NBEAL2, STYXL1, CHP2, USP46, MRPS18A, CFAP45, SBF2, THUMPD1, ZNF90, CRAMP1, GABARAP, TRIM15, TMEM160, PLCE1, UBD, OR10AG1, REEP3, HDAC4, NUBP1, ALOX15, ENPEP, CAPN8, TIMCC, OR12D3, HLA-DRB1, ZNF836, TRIM48, LIN28A, LOXL3, LGR6, PTPN11, KLF1, ZNF117, RPS21, LRRC4B, NICN1, FBRSL1, HLA-DRB5, SFTA2, MICA, EIF4EBP1, STX8, ANKRD36B, FAM8A1, MOSMO, SHANK1, ITIH3, BNC1, PDCD6, LPGAT1, RPL26, ZNF492, PRKCQ, SNTB1, SLC9C1, ADAMTS7, ANKRD36, TYRO3, ANKRD33B, MACF1, S100A10, RTKN2, SLC25A15, HLA-B, COBL, SLC35D1

Column: pone.0157776.s007.xlsx-a_eQTL_trans-mQTL-SNPs-Gene_Assignment_mRNA_Probeset; pone.0157776.s007.xlsx-c_Annotation_mRNA_probes-gene_symbol
Caption: Table 3 and **S7 Table**  Identified significant trans-mQTL SNPs that also show associations with gene expression.Sheet a: Identified trans SNP-mRNA transcript pairs, including statistical results of associations and gene assignment for mRNA transcripts. Sheet b: Additional annotation data for SNPs present in sheet a. Sheet c: Additional annotation data for probesets present in sheet a. Annotations are based on NetAffx transcript cluster data for HuGene-1_0-st array (Affymetrix).(XLSX)  Click here for additional data file
Genes (7): CCDC32, ZFP57, HLA-DQA1, GSTT1, LRRC37A3, LRRC37A2, HLA-DQB1

Column: pone.0157776.s012.xlsx-Cis_mQTLs_with_Olsson_et_al-CpG_Site_Relation_To_UCSC_Refgene_Name
Caption: (**S12 Table**)  Significant cis-mQTL SNP-CpG pairs that are also reported to show significant associations in Olsson et al. [20].(XLSX)  Click here for additional data file
Genes (1694): AMZ1, BRD2, SRPRB, SESN3, OR51I1, USP7, SLC26A4, SELENOK, SLC19A3, RAET1E, YIPF4, MAP3K5, APOA1, CPNE4, HAPLN2, SCNN1G, PXK, DNAH17, ZNF180, HS1BP3, MDGA2, PCBD1, LGALS13, CEP72, RCVRN, CCDC152, ELFN2, SYNE3, PLEKHA2, C14orf132, TMEM151B, OR8A1, RDX, ARHGAP33, NDUFAF1, FAM187B, CLEC3B, JPH3, ABR, CASKIN1, TRPM4, TMPRSS13, GIMAP1, RNF217, CNKSR3, ZNF710, TEKT5, ACP4, SLC12A7, DAPK3, SMIM21, GIPR, SNX4, ZNF487, SH3RF3, ATF3, MYO15A, IFITM5, QDPR, CCDC88C, TMEM61, LCE1E, MRPL19, S100A14, HSPA1L, UBE2E2, CFAP126, CIMAP1C, NMUR1, CYP11B2, COL5A3, VSX2, HNF4G, ZNF17, AVL9, RP1L1, SPTBN1, GIMAP4, WDR88, TAFA5, LTN1, GNPDA1, UNC119B, LEAP2, ZNF718, ZNF512B, STAM2, B3GALT1, VWDE, TALDO1, GNA12, RARRES2, RANBP17, TPSD1, NINJ2, MGMT, A2ML1, CTSW, TSNARE1, SLC35B2, PIK3C3, MANSC1, HLA-C, MYO16, CHCHD2, ITGA9, CCDC3, C14orf119, NCAPG2, PSMC3, MPHOSPH6, LAMP3, TEKT4, ZBTB46, MCM9, TMEM243, DCUN1D2, HECW1, ATP8B3, FABP3, AGRN, CENPU, MTPAP, PRTN3, NELFA, APOL6, SLIT3, LSM6, TTLL10, CHMP7, TMEM132B, ADAMTS19, OR52M1, RNF222, NUBP1, SPIRE2, KNDC1, TACC3, KRT3, CCSER2, TBX15, JAK2, CLYBL, TRIO, CCT2, BPIFB2, HEPHL1, LARS2, MUC21, CFAP46, PEX14, MYH15, PDZD2, APBA1, ITGA1, ZNF121, SLC25A37, EOGT, DNAJB13, CHTF18, ZNF879, CDHR2, VIPR2, ZNF132, MT1X, DRG2, UBD, C1orf105, ERC2, ATP8A2, UNC93B1, GJA3, SCML4, SP6, GOLGA3, C8orf48, TONSL, SPDYE6, RFX8, TIPE3, SLC35F1, SLC1A6, ZFYVE28, MRPL15, MAP10, ZG16B, NEURL1B, KIF16B, COL6A1, TMEM229B, ALLC, HLA-DQB1, BPI, CLPS, TAS2R60, PADI2, NAPRT, THSD4, SLC30A3, MEF2D, CAMKMT, SYT8, AIFM2, STIM1, BEAN1, GSTM5, CIROZ, LCE2D, RPH3AL, TMEM132C, THRSP, ITGB2, SNF8, SNTG2, NRBP2, INPP5E, RNPEP, FADS2, PRRC2A, GXYLT2, WDR73, TRANK1, SIDT1, FHOD3, LRWD1, MMP27, SLC35E2B, MYADML2, DVL2, OR52I1, DENND6A, STARD13, LGALS7, CAMTA1, MRPL34, HAUS6, GPC5, ZNF19, SDK1, H6PD, ADCY9, KATNIP, THBS2, ZNF816, SETD4, GCK, C2CD2, ADH4, GRAMD1B, ME1, LSM10, DNAJC18, SAMD9, TRPS1, VWA5B1, LRRC59, CCDC86, ADGRD1, TAAR2, TBC1D16, PAPLN, IRX4, LHFPL6, ITGB5, RAB11B, CHST6, GZMK, AKNAD1, RFX7, ELL2, OR51B5, ABLIM3, UST, BHLHE40, LRRC8E, NOTCH4, PTGDR, PHRF1, CIAO3, ULK1, RNF144A, SGTA, FAM120B, ZC3H11A, SUCLA2, PKP3, ZNF454, ANO9, SELENOH, TECPR2, AARS1, HSPG2, ABCB5, PLEKHG4B, GRIN3B, TUBGCP2, ASAP1, MMEL1, GPX7, PLCH2, WDR20, CYP2F1, ZNF57, ZNF543, PDRG1, ATP6V0A2, PRELID3B, ECH1, DOCK1, TAF13, WDR27, FMNL2, LY75, WBP1L, OR4A47, IL12RB1, SERPINB4, HLA-A, TMEM120B, ZC3H12D, LRRC43, TRIM26, SLC12A8, GPC6, NMNAT3, UPK1A, OPRD1, ACTR3, DNAJB6, EBPL, LRRK1, TMEM254, PDCD6, MRPS5, TRABD, CFAP74, TAF4, TTLL4, MBD3L2, SV2C, SRSF9, MTARC2, OR14C36, OR2H1, CAPZB, LSAMP, SLC7A1, SYCE3, SNX32, MAL2, ZNF490, CATSPERB, ZNF773, RRM2, ARHGEF10, RAB3B, GTPBP1, PLXNB2, FOXK1, GSTT4, PEAR1, SLC44A4, MAML3, FCGR3B, PIWIL1, DTX1, NBPF4, ZNF319, FBXO27, ZNF443, IFI16, SACK1B, APOL5, DNAJC5, NRN1, KIF26A, FANCG, KRTAP4-7, HS6ST1, ALOX12, ETNK2, CDC42BPG, NLRP13, CDK2AP1, TNFRSF17, IRAK2, RBFOX3, AIRIM, METTL21C, KRT38, ADGRL3, PPP1R26, NTPCR, COX10, B3GALNT2, ZNF573, LMX1B, ARC, CTU1, NOX4, RPF1, SHANK2, MFHAS1, UBL4B, MORN5, ADAP1, KIF3C, LOC391322, NACC1, SLC7A5, PYROXD1, COX4I2, LCE1C, ERAL1, LCE1D, DPYSL4, RPP40, ROR2, ACADS, POU2AF2, GIPC3, RFLNA, IQCK, BOP1, NEMP2, CACNA2D4, RAB40B, ZCCHC7, ARHGAP11B, AHSP, PLEKHS1, OR4K14, TRAK1, CIT, APOC3, FAM43A, ACAT2, KDF1, SLURP1, FAM107B, RESP18, GLDN, CHCHD6, HLA-DOB, PARD3, MAFK, OR52L1, AP2A2, YEATS4, NME6, APOC2, ZBED4, GNL2, GTF2A2, PRICKLE2, NUAK2, RASGEF1A, GSAP, PPIF, UVSSA, GFPT2, SNRPE, ZNF670, SLC2A1, NPY2R, NKAIN4, GTSF1, NXN, DENND3, NTM, CBX7, RETREG1, RBM22, NET1, EXOC4, TTLL7, SNX29, OR10K1, IGSF21, ST8SIA5, FAM135B, ADAMTS12, PPP1R15A, MUCL1, DLGAP2, MAVS, KXD1, MICALL2, SMIM20, FOXK2, MICAL2, LOXL2, ZNF516, QRFP, OR2T3, HSD17B12, PDK1, EGLN1, SLC9A3, PFDN4, OR4A15, GUCY2C, RPS6KA2, RASGRF2, ABCA4, C12orf76, SLN, OMA1, NCLN, CYP20A1, PINX1, NPL, TARBP1, MRPL1, DIPK1B, TMCO2, SLC35E4, TRIM27, HS3ST3A1, SH2D4A, COL4A1, KLHDC7A, EPB41L5, DOCK2, STK32B, UHMK1, CYYR1, SEL1L2, STK10, CNTNAP5, PIAS4, VPS4B, MCOLN2, BTN3A2, SNX2, DRICH1, ZNF354B, EFNB3, DDB2, CTNNBL1, FAM194C, KCTD5, LGR6, TRIOBP, FAT1, IGSF9B, KLHL6, OR10H4, LRP5, PLAC9, ZFTRAF1, EPHA4, UGGT2, TMEM86A, KIAA0513, SLC9A1, FN3K, BMP8A, CYP2U1, HTT, ACTR3C, ITIH3, RFWD3, SIGLEC1, SEMA5B, FIGN, NTN1, WDR41, RASGEF1B, LCE3A, SPSB4, NFIL3, WTIP, WRAP73, NXNL1, FAM234B, ACAD9, PCDHB13, DTD2, TGFB3, CATSPER4, MAN2B1, LTBP1, MYO1D, PNLIPRP2, COPS4, SLC6A7, PLEKHM2, LRP1, HLA-B, RAB17, IGDCC3, ARHGAP22, CST7, ATP9B, SLC2A8, NPR1, TMEM132D, ZC3H3, LCN8, UCMA, MX2, HFE, MGST3, USP49, TBX4, LIF, SMAD3, MEIOC, GCNT7, COIL, GRID2IP, DENND2A, TRIM35, IKZF2, TMEM186, SDHB, BRD3OS, SPRED2, RBM43, RNF215, PRPH2, CRYGD, HLA-DRB5, DAGLA, THNSL2, SORD, SLC6A18, MKLN1, SLC41A1, PLXDC2, MC1R, CCDC127, SLC45A4, SPATA6, PLPP4, C1QL4, CCNT1, SFTPA2, WWC2, FMO1, POLE, MYRIP, NICN1, LPIN1, CTSG, KRTAP11-1, PSG7, SOWAHB, LYPD6B, KCNJ5, OR10A5, HAPLN1, CCDC88B, KRT82, ZNF598, CRYBG2, CDH4, NOL10, NUP54, SAFB2, IL17RA, HMBS, UPF1, COL26A1, KCNN3, WHAMM, FLVCR2, MYH13, HLA-DOA, TLR9, SPG7, ANKRD33B, ZFP41, PATJ, DEFB114, OR52B4, KRT23, ABCA1, RPF2, BMPER, OSBP2, PADI3, MTFMT, NID2, NIPAL4, LGALS3, PGLYRP4, CST9L, LIPI, DYNC2I1, GET4, MORN1, TRMT9B, PDE11A, MRGPRX4, SFRP2, POC1B, C1QTNF12, ZFP36L1, RND1, ABI3BP, MACROD1, MSRB2, TOR4A, FAM81B, URAD, SCGN, PYROXD2, HLA-DQB2, HSPB3, FASN, TMBIM4, KIF20B, CKB, OR12D3, TNFSF8, ITGB3, BMPR2, FCRLA, RAB1B, PARP12, SERTAD3, PASK, TREML2, ZSCAN10, TTLL13, RAB36, OR1B1, EIF2B1, INPP5A, KRT27, C18orf32, RPS6KL1, STC1, ACTN3, SLC34A1, PPARGC1B, RPP21, GRK5, GOLGA8A, DEF6, OR2AG1, FOXN4, BTNL2, DGKQ, SGIP1, SEC16A, FFAR3, RASL10B, MAN1A2, KIR3DL3, ERMP1, CSMD2, SSMEM1, MRTO4, FARP1, PTPN11, ZNF446, GPR37, OR10AG1, LANCL2, RAX2, SLC15A4, TMC2, PLA1A, KAT2B, HOXD1, CCDC138, COQ3, OR5A1, PDHB, TK2, PTH, GPR180, LIMK1, SNRNP40, KLHL32, ATP9A, THEM5, RPL36AL, RNF169, MAGEF1, PLSCR1, SLC38A7, CIMIP5, SRD5A3, SLC35B4, CYP1B1, FRMD4A, FBRSL1, C1QA, UBTD2, FBXL2, INTS1, HS6ST3, TMEM9, PCDHB15, TENT4A, TMEM40, ARHGAP18, D2HGDH, LRRTM4, RAB40C, ADAMTS2, AKAP6, ANO2, TRAPPC12, CUEDC1, OR4C46, IPO7, CEP112, MRGPRX2, CNTNAP2, KPNA7, SFTA2, TCF7L1, NBPF3, MED1, ZW10, ADCK2, PDX1, TEFM, CDC42BPB, DHX37, TNXB, ZSCAN1, WIPF3, RASA3, NDFIP1, CACNA1S, NPHS2, KLRC2, PGGHG, MYO10, PAPSS1, UQCC2, PSORS1C1, OR52N5, SOS1, SLC37A1, SPEM2, SMC1B, TBCD, FHIP2A, SFSWAP, ARL14EP, GFPT1, NDUFB1, OVGP1, OR2J2, BLVRA, FRK, DYRK4, FBXO6, LCN10, FAM20C, ZFP57, CLDN15, KANK3, TPSG1, BRAT1, PRTFDC1, UBE4A, NPLOC4, PLEKHG3, CYP7B1, COBL, TSEN54, TMEM184A, OR10AD1, RASL11B, RPS9, SP2, ZNF431, AKNA, HBG2, SLC22A16, CRX, TOLLIP, GLOD4, ZNF423, PARP11, NUB1, ZNF492, TNS3, SORL1, ERCC6L2, GIPC2, ANXA8L1, TBPL1, GPRC5D, PGBD5, GSDMD, NAALAD2, ATP5MK, PRKCZ, SDK2, ZMIZ1, HADHA, CCDC57, WWOX, SH3BP5, HLA-DPA1, VPS11, TRIM40, FAM114A2, TUBA1A, SYNDIG1L, PRB2, ARMC7, EVPLL, GOLPH3L, AKAP7, NUP85, SPDEF, ZNF618, MMP17, DIP2B, FSTL1, CCDC7, CASR, WDR45B, SLC39A8, GFRAL, HCN3, DAB2IP, WDR36, AKR1C4, CUL3, OR6B3, ELMO1, PLCB3, KRT25, GNB1, RAB6B, ARHGEF12, LAMB1, YAF2, SAPCD1, ZNF578, STT3A, THG1L, MTUS2, EFCAB13, KRT36, RECQL4, CYP4V2, MUC5B, SLC35D3, CATIP, CCDC33, SPTBN5, IBA57, SERPINB9, BTG2, MUCL3, IRS2, KCNG2, RSPH14, VPS72, TBC1D32, POU6F1, KRTAP3-3, LYZL1, SLC5A11, SCAND3, CDC37L1, NPSR1, COL24A1, CCDC154, CHSY1, PTGER1, DEUP1, NAA15, MTR, CGNL1, ADAMTS7, LAMC1, CD1A, TBC1D10B, ATF6, MAST2, ISL2, TSBP1, CRB2, LHX8, POU5F1B, SKI, SND1, BTC, SLAIN1, ARVCF, BEND7, MDN1, METTL27, UBTD1, KDM4B, WDR37, PRXL2B, MRPL28, QTGAL, HHLA2, CR1L, AIG1, TPX2, ASB1, RBBP5, WDR6, FARP2, CDIN1, SFXN1, COL23A1, MYT1L, MAGI2, ACOT6, KIF13B, CARS2, LIMS1, CARMIL1, MEPE, SEC23A, TRMT11, NAXD, CD7, KIAA0753, ADGRB1, PLK5, GRAMD4, LRIT1, RXRA, PYDC2, ZCCHC14, ITPR3, GSTT1, TESMIN, TRIM62, EIF3E, TK1, PKD1L2, ZZEF1, MAK16, LMTK1, SLX4, SLFN12, MRPS2, PTGR3, VHLL, ERICH3, LINGO1, NSMCE2, C5orf34, KHDC1, NRG1, DNAJC15, EP400, ZNF681, LIN7B, RBM33, BOK, VPS9D1, PCNT, DNAAF5, DYNC1I2, GALNT10, TMTC1, AXDND1, MROH6, SYNJ2, NINL, LGALS7B, ZNF787, KLHL14, SELENOW, NCAPH, EID2, PIK3CD, KDM3B, DDTL, CPNE2, OR52W1, TFAP4, SEMA3A, ZNF783, NDUFA10, CDH1, ADCY4, RNASET2, CELF5, S1PR2, ELP3, ZFP1, CACNG8, GLIS1, CACUL1, SLFN12L, FMN2, SPIDR, CBLB, ABCC5, TTLL3, DEGS2, PTS, PLEKHA6, ACP6, PMF1, GAREM2, DOCK5, CDPF1, KIFAP3, NDUFS6, TUBB2A, GALNT9, PIEZO1, RAB3GAP2, FLG, GALNT2, ZFP2, VAMP5, IGSF8, IL17F, ZNF117, ROBO1, CCDC83, CD163L1, BNC1, TMEM18, HLCS, ANAPC2, UFL1, SSR1, GINS1, DOK5, VKORC1L1, PCSK9, SERPINA5, ANKLE2, DBH, PDHA2, TMEM160, BCAT1, TBC1D26, LRPAP1, RASIP1, DHRS7C, NAT8, LAMTOR4, ZYG11B, CENPF, KLHL29, CCDC40, JAKMIP3, PARD6G, AHNAK2, PLK2, CCDC8, ADARB2, SYT16, DDR1, CLMB, SPTBN4, PCNX1, GRM4, NCR2, OR5H15, MCUB, HBZ, GABRR1, NKAIN3, L3MBTL4, LRFN2, TIMP2, GALNT17, CYP4F8, FBXL18, ATP6V1G1, HLA-G, N4BP3, PACSIN2, NANOG, EIF4A3, TIAM1, ZHX2, TOP1MT, ARMS2, RGS6, COL4A2, MUC12, TUBB6, POLR2J2, KRT31, ETV7, XAB2, CD302, PKD1L1, HSPA1B, IGFBP7, PXDN, ARHGAP23, TBXT, SELENOM, GAB4, ABT1, PPFIA1, POLR1E, FCGBP, OTOP1, TLR6, HLA-DRA, AHRR, LMF1, KCNK15, EVPL, HSPA12A, BCL10, IKZF5, PM20D1, TYW2, GRID2, BICDL2, XXYLT1, NPHP4, ADAMTS18, CD6, PDIA2, NADSYN1, AARD, HHLA1, CDRT15, COL18A1, ZNF500, PRM1, ZNF440, ABHD8, MAST3, PHETA1, ST3GAL5, H4C4, TBC1D22A, MICA, TMC3, TSPAN18, ZNF331, SPDYE8, VWF, FRMD5, GAS7, SIAH1, GBP6, PPFIA2, ALPG, BRME1, OTUB2, MYO1F, MEOX2, DOCK3, BRIP1, NUDT18, OR12D2, ATCAY, OR4D1, EBF3, ACAP2, CREB3L2, RASGEF1C, NARS1, HELZ2, EIF4EBP2, PRKCE, WFDC1, OR8D1, HDHD2, GRPEL1, CELSR1, GUCA1A, SCHIP1, CYFIP1, TGFBI, CCR6, CAVIN1, FADS3, C1orf159, SRP19, RDH12, ZCCHC24, XRCC2, PAFAH1B2, TRIM48, VAMP2, STMN2, PERM1, HLA-E, HDAC4, FAAH, MDGA1, TMPRSS6, ZNF606, B3GNT3, TUBA3E, GRWD1, CCDC74B, B3GNT7, CD80, NEK9, CALCOCO2, GLB1L, ZNRD2, EPS8L1, HK2, SLC9D1, ACTL9, EOMES, CMC2, VAMP3, LHFPL2, GLYATL3, PLXNC1, LONP1, CARD11, MANEA, TRPC1, SHBG, FUCA1, THOP1, COG1, ESD, TENM4, UCK2, HECW2, VN1R5, OR2J3, PRMT7, PACSIN1, BLK, PPP1R16B, MRPL23, CEP104, C1orf174, USP53, CUBN, NCOR1, GABRA4, CLPP, ENTREP2, NDUFA3, C4orf50, IAH1, CPLX4, COL20A1, BMP6, OR2T12, ALOX15, ZNF83, SNX19, ARPC3, KRTAP5-7, ACTR1B, TNS1, CPO, UGT2B15, SRP14, TRIM31, EXOC3, UNKL, ESYT2, CHST1, GINS2, UQCRB, PDGFRA, RBM27, UBR3, WWTR1, THSD7A, IFRD1, XYLT1, TRMT10C, HLA-DQA1, ZBTB44, PSMC1, SERPINA6, ZXDC, YBEY, AOAH, ESPNL, ADAMTSL1, DEAF1, RFTN1, EXD3, TNK1, RHPN1, CERK, SCAMP5, DAB1, NSUN4, ETS2, GALR1, SCFD2, TCF25, MPZ, HIBADH, KBTBD11, MTHFD1L, CISD3, PMPCB, PUS7, GSTA4, MACROD2, RINT1, MPPED1, CDH13, OR10H3, ZNF697, NDUFS7, BSN, C6orf163, C2orf69, POLRMT, FHAD1, TUBA3D, CLPTM1, TYRO3, NFE2L3, ZFAND2A, CRABP1, RIN3, MAB21L4, KRTAP4-8, ZNF845, TXN2, TPCN2, TMEM165, MTHFS, RFLNB, DIP2C, LRIT2, DENND5B, MFSD6, LRRC28, ADAMTS17, HAAO, ZNF862, GREB1, GRIK4, ERCC6, OSBPL10, TLE4, AAK1, CDA, THUMPD1, FBXO30, DCBLD1, ZNF709, SLC25A1, PLA2G1B, SMYD3, MACO1, NLRP14, PKNOX2, PTPN14, KCNT1, GPSM2, ADGRA1, GMEB2, NEGR1, ABCA3, LIME1, BCAN, COPRS, TFPT, TP53INP2, MGAT5, FGF6, MACC1, WNT9A, LSM1, AGPAT4, KASH5, NR1H4, HEXD, OR10R2, CRLF1, DNAJC17, LILRA6, DIPK1C, DYNAP, WDR90, SNX10, PNMA2, SIN3B, WDR86, CLN6, KLHL36, FAM184B, STK17A, LBP, ZBTB47, UTS2B, DCPS, KLHL30, ERICH1, CHST11, PON1, NIPAL3, SNPH, CLPTM1L, TTLL8, ZFPM1, VAC14, OGFR, CYB5R3, MED16, TRIM67, DEFB128, FAM167A, TMCO4, MAP3K1, PRAMEF2, MYOM2, CRAMP1, TSPAN5, DUSP3, RBMXL2, CLEC16A, OBP2A, DMGDH, KRI1, AXIN2, MAP2K3, OR4B1, YIPF1, TGDS, MRGPRX1, STK32C, LIPG, CLMP, UCHL3, ROS1, SYNPR, PPP4R2, PREX1, OR2V2, SLC6A3, LPCAT1, ZYG11A, LZTS2, BAZ2B, MT2A, OR2Z1, TNNI3, MICB, CD2AP, LNX1, MCAM, TPRG1, SERHL2, KIAA1671, SNORC, IFNA4, CRCT1, DLX3, TEX29, FUT9, SLX9, HLA-DPB1, AKAP11, ZBTB32, KRT1, MED4, ANKS1B, DOC2B, LGI3, WDR11, NUP214, GNA15, ARHGEF17, H1-3, GCC1, DNAH9, PRKAB1, HSP90AB1, DCC, TGFBR3, UTP25, APOBEC3B, OCA2, TMEM175, GNMT, RBP7, INSL3, ZNF501, KRTAP27-1, GAK, PCDHB8, TIAM2, MUS81, HSF1, ENPP6, GABRB1, L3HYPDH, KCNIP3, KIF26B, CPAMD8, SYTL3, CDH5, SBNO2, RADIL, FARS2, SSU72, EIF5, C9orf50, PFKP, RBFA, RCAN2, DSCAM, GAL3ST3, CPXM2, SORCS2, FHIP1A, TMEM198, SEMA6B, HLA-DMA, RBM5, RHOF, CFAP251, MYCBPAP, PAX5, CCNO, ASXL2, BTNL3, SLC1A7, FZD7, GNG7, LRRC47, PLCH1, GOLPH3, GOLGA8B, SH3TC1, TRIM15, GALNT18, ASPNAT, AP4E1, HLA-DRB1, AGA, GAPDHS, SLC11A1, CAV1, SH3PXD2B, TRAF7, TMEM179, CLSTN2, C6orf89, EEPD1, SHISA2, SH3PXD2A, MEFV, RPS16, UBAP2L, ATP1A2, DNAJC8, BTBD19, ITGA11, OLIG1, ARID3C, ATXN7L1, GPR26, DOC2A, ZP2, LDLRAD3, CFAP91, DDC, CPQ, MB21D2, ARL5C, PTH1R, GPIHBP1, CGB7, ASPSCR1, AQP11, ZNF556, OR11H6, LRRC37B, CSGALNACT2, CDC42EP3, HLX, ZNF333, IREB2, NLRC5, HLA-DQA2, RGS14, USHBP1, KCTD17, SNX8, HDLBP, KCNN1
